Paper: PMC13762818
Gene lists read by software from the paper's tables and supplementary files (Rummagene). Names were converted to human gene symbols, whatever the organism studied; row order is not kept.

Column: v1.xml-Table_2-Selected_Genes
Genes (12): ATG16L1, NFKB1, XBP1, MUC2, ATF6, GAPDH, MMP9, CLDN1, SQSTM1, MAP1LC3B, IL6, EIF2AK3
